Source: Rummagene, which extracts columns of genes from supplementary tables. Genes are given as human symbols even where the study used another organism, and not in the table's order.

Genes (11): ACTB, CASP3, CXCL8, GPX1, HMGB1, HMOX1, IL6, RIPK3, SOD3, TLR2, TLR4
Column: mmc1.pdf-0-Gene_Symbol

Paper: PMC12496206
